Paper: PMC7498830
Gene lists read by software from the paper's tables and supplementary files (Rummagene). Names were converted to human gene symbols, whatever the organism studied; row order is not kept.

Column: mmc1.xlsx-DEP_log2FC175-Unnamed_17
Caption: Multimedia component 1
Genes (1014): AAMP AASDHPPT AASS AATF ABCB6 ABCC1 ABCC3 ABCF1 ABCF3 ABHD11 ABHD12 ABRACL ACADM ACAT1 ACOT1 ACSF2 ACSL1 ACSS3 ACTB ACTN4 ACTR1A ACTR1B ADAM17 ADAMTS1 ADD1 ADISSP ADNP AEBP1 AFAP1 AHNAK2 AHSA1 AIFM1 AIFM2 AIP AKAP12 AKR1C1 AKR1C3 AKT2 ALAD ALCAM ALDH1A1 ALDH1A3 ALDH1B1 ALDH2 ALG2 ALKBH5 ANAPC1 ANKRD13A ANXA1 ANXA2 ANXA3 AP2A1 AP4B1 AP4S1 APEX1 APOC3 APP ARHGAP29 ARL6IP5 ARMC10 ARMCX3 ARPP19 ARSA ASCC1 ASPSCR1 ATG3 ATG7 ATP13A1 ATP1A1 ATP2A2 ATP2C1 ATP5F1D ATP5ME ATP5PF ATP6AP2 ATP6V0A2 ATPAF2 BAIAP2 BASP1 BAX BCAM BCAP29 BCAP31 BCAT1 BCCIP BCL2L1 BGN BIN1 BIN3 BLMH BLVRB BMS1 BOD1 BPHL BRI3BP BSG BYSL C17orf75 C19orf25 C6orf120 CACNA2D1 CALD1 CAMK1D CAPN5 CAPZA2 CARHSP1 CASP4 CASP7 CAV2 CBX1 CCAR1 CCDC12 CCDC6 CCDC80 CD55 CD59 CD81 CD9 CD99 CDC123 CDC16 CDC34 CDC50A CDCP1 CDH11 CDK1 CDK12 CDK17 CDK2 CDK5RAP1 CDK7 CELF1 CENPB CEP55 CERS2 CES1 CETN2 CFL2 CHAMP1 CHCHD2 CHCHD3 CHCHD6 CHID1 CHMP2A CHMP4B CHP1 CHPF CKB CLCC1 CLINT1 CLU CMTM6 CNIH4 CNN3 CNNM4 CNOT6 CNOT7 CNPY2 COA4 COG5 COL12A1 COL14A1 COL15A1 COL18A1 COL1A1 COL1A2 COL4A1 COL4A2 COL6A1 COL6A2 COL6A3 COL8A1 COMMD3 COMMD9 COPZ2 COQ5 COQ6 COQ9 COX11 COX15 COX4I1 COX7A1 COXFA4 CPA4 CPQ CPSF2 CPSF3 CRIP2 CROT CRTAP CRYZ CSGALNACT2 CSRP1 CSRP2 CSTF1 CTBS CTHRC1 CTNNA1 CTNNA2 CTNND1 CTR9 CTSA CTSB CTSS CTSZ CTTN CUL1 CUL2 CUL4A CUL5 CUTA CUX1 CYBC1 CYBRD1 CYCS CYP20A1 CYP27A1 CYRIB DCD DCN DCP1A DCTN6 DCUN1D1 DCUN1D3 DCUN1D5 DDX3Y DDX47 DDX49 DDX50 DDX52 DDX56 DERA DHRS2 DIMT1 DNAJC1 DNAJC2 DNMBP DNPEP DOLK DPF2 DPP7 DPY19L3 DSG2 DSP DTD1 DYNLL1 ECE1 ECH1 ECHDC1 ECHS1 EEA1 EEF1E1 EFEMP2 EFNB1 EHD3 EIF1 EIF3H EIF3M EIF4B EIF6 ELOVL1 EMC10 EMC8 EML1 ENDOD1 ENG ENO2 ENOPH1 ENY2 EPHX2 EPM2AIP1 EPN1 ERAL1 ERP44 ESF1 ETHE1 ETV6 EVA1B EXOC6B EXOC7 EXOSC3 EXOSC4 EXT2 F3 FAHD2A FAM162B FAP FARP2 FAS FAT1 FBN1 FBN2 FCGRT FDFT1 FDX1 FHL1 FHL2 FHOD1 FIP1L1 FKBP10 FKBP15 FKBP3 FKBP5 FKBP9 FLNA FMNL3 FN1 FNIP1 FNTA FRG1 FRMPD1 FSTL1 FTL FXN FXR2 GAA GABPA GADD45GIP1 GAK GALNT2 GALNT5 GART GATAD2B GBP1 GBP2 GCLM GCSH GDF15 GEMIN5 GET3 GFM2 GFPT2 GGCX GGH GGT5 GLB1 GLG1 GLIPR2 GLRX5 GLT8D2 GMFB GNAS GNL1 GNL3 GNPDA2 GNPNAT1 GOLGA5 GOLGA7 GOLT1B GORASP2 GPC6 GPKOW GPRC5A GPSM1 GPX7 GREM1 GRHPR GSPT2 GSTZ1 GTF2A1 GTF2F2 GTF3C2 GTF3C4 GTPBP1 GTPBP10 GUF1 GXYLT1 H1-1 H1-3 H2AC20 H2AZ2 H2BC21 H6PD HAGH HAT1 HCCS HCFC2 HDGF HDHD2 HEATR3 HEBP1 HEXA HEXB HEXIM1 HINT2 HLA-B HM13 HMG20A HMGCL HMOX2 HOMER3 HOOK3 HP1BP3 HSD11B1 HSD17B2 HSP90B1 HSPA2 HSPA5 HSPB8 HSPG2 HTRA1 HTRA3 HTT HYPK ICAM1 IDH1 IFI35 IFIT1 IFIT5 IFITM1 IFT25 IFT27 IGF2BP3 IGFBP5 IGFBP7 ILKAP IMMT IMP3 IMPA1 INA INPP1 INTS1 INTS6 IPO4 IQGAP3 IRF2BP1 IRF2BPL IRF3 ISOC1 ISOC2 IST1 ISYNA1 ITCH ITFG1 ITGA11 ITGA3 ITGA4 ITGA6 ITGAV ITPA ITPR1 JUNB JUP KAT2A KCTD12 KDM2A KIF20A KIF4B KPNA1 KPNA7 KPRP KRT2 KYNU L2HGDH L3HYPDH LAMA3 LAMA4 LAMA5 LAMB2 LAMB3 LAMC1 LAMP1 LAMTOR2 LARP1 LARP4 LARP7 LASP1 LBR LGALS1 LGALS3 LGALS3BP LIAS LIG1 LIMA1 LIMCH1 LIMD1 LIN7C LMAN2L LMF2 LMNA LMNB2 LMO7 LOX LOXL2 LRCH4 LRP1 LRRC17 LRRC40 LRRC8A LRRC8C LRRC8D LSM1 LTBP1 LUC7L3 LUZP1 LXN LYPLA2 LYPLAL1 LZIC LZTFL1 MACROD1 MAFF MAGED2 MAK16 MALT1 MAN1A2 MAN1B1 MANF MAP1B MAP1LC3B MAP3K4 MARCKS MARCKSL1 MATN2 MBD2 MBNL1 MCTS1 MCU ME1 MED1 MED10 MED25 MED6 MEMO1 MET METAP1D METTL1 MFN1 MGAT2 MGST2 MICAL1 MICAL2 MLEC MLKL MMAA MMAB MME MMP2 MOB1B MPHOSPH10 MPI MPRIP MRI1 MRPL16 MRPL2 MRPL23 MRPL30 MRPL53 MRPS11 MRPS14 MRPS17 MRPS18B MRPS25 MRPS9 MS4A2 MSH2 MSH6 MSI2 MT-ATP8 MVK MXRA5 MXRA7 MYD88 MYH10 MYH9 MYL6 MYO19 MYO1C MYO5A MYO6 MYOF MZT2B NAA10 NAA30 NADSYN1 NAE1 NCAPD2 NCAPG NCDN NDUFA10 NDUFA11 NDUFA5 NDUFB3 NDUFS1 NDUFS2 NDUFV2 NEDD4L NEGR1 NEXN NFATC3 NFKB1 NFS1 NHERF1 NID2 NIF3L1 NISCH NIT1 NKX2-5 NMRAL1 NOC4L NOL11 NOL3 NOL8 NOLC1 NONO NOP16 NOTCH2 NPC1 NPC2 NPM3 NRAS NRM NRP2 NSUN2 NSUN5 NT5C NT5DC1 NT5DC2 NTPCR NUB1 NUBP1 NUDCD2 NUDT16 NUDT4 NUDT9 NUP155 NUP43 NUP50 NUP88 OCIAD1 OGDH OGFR OSBPL8 OSTC OSTF1 OVCA2 OXCT1 P4HB PABPN1 PACSIN3 PAFAH1B2 PANX1 PARP14 PARVA PAWR PC PCDH18 PCYOX1L PDCD4 PDE5A PDF PDIA4 PDK1 PDLIM4 PDLIM7 PDSS2 PDZD11 PEBP1 PFAS PGP PGRMC1 PHACTR4 PHAX PHF14 PHLDB1 PIGK PIP4K2C PIR PKP1 PLAA PLAT PLBD2 PLEC PLOD2 PLS1 PLXNA1 PLXNB2 PML POLR1A POLR1C POLR1G POLR2C POLR2E POLRMT POP1 POSTN POTEF PPFIBP1 PPIB PPIC PPID PPIE PPIL3 PPM1B PPM1F PPP1R14B PPP1R7 PPP1R8 PPP2R2A PPP2R5C PPP3R1 PPP4C PRIM2 PRKACB PRKAG1 PRMT3 PRPF38A PRPS1 PRRC1 PRTFDC1 PRXL2A PSAP PSMD13 PSMD9 PSMF1 PSMG2 PSMG4 PTBP3 PTDSS1 PTEN PTGES2 PTGIS PTK7 PTMS PTPN9 PTPRF PTRH2 PTTG1IP PURA PURB PUS7 PWP1 QNG1 QPRT QRICH1 RAB11FIP1 RAB3B RAB8A RAD21 RAI14 RANBP6 RAP1B RAP2B RAPGEF6 RASA1 RASA3 RBM15 RBP1 RBX1 RCN3 RCOR1 RDH10 RECK RFC1 RFC3 RFC5 RHBDD2 RIGI RIN1 RINT1 RIPK1 RNASEH2C RNASET2 ROS1 RP2 RPF1 RPL28 RPL30 RPL38 RPS15 RPS28 RPS7 RPTOR RPUSD2 RRAS RRM2 RRM2B RRP12 RRP7A RRS1 RSL24D1 RTN3 RTN4 S100A13 S100A16 S100A4 SAFB2 SAR1A SARS2 SART1 SCCPDH SCFD2 SCLY SCYL2 SDHAF2 SEC62 SEMA7A SEPHS1 SERPINB2 SERPINB5 SERPINB7 SERPINB9 SERPINE1 SERPINE2 SF3A2 SH2D4A SH3BP1 SH3KBP1 SHC1 SHPK SIRPA SLAIN2 SLC12A2 SLC14A1 SLC16A1 SLC16A3 SLC1A4 SLC20A2 SLC25A13 SLC25A15 SLC25A17 SLC26A4 SLC27A6 SLC30A1 SLC32A1 SLC38A1 SLC44A2 SLC5A6 SLC75A1 SLC7A11 SLK SMARCE1 SMC2 SMNDC1 SNF8 SNRPG SNTB1 SNX17 SNX5 SOD3 SORD SP100 SPAG7 SPARC SPCS2 SPNS1 SPTAN1 SPTBN1 SPTLC1 SRA1 SRP19 SRRM1 SRSF3 SRSF6 SSU72 ST3GAL1 STAT1 STIM1 STING1 STK38 STOM STRIP2 STX4 STX5 STX7 STXBP1 SUGP2 SUMF2 SUPT5H SURF1 SUZ12 SYMPK SYNPO SYNPO2 SYVN1 TACC2 TADA2B TAF1C TAGLN TAPBPL TARS2 TATDN1 TBC1D2 TBL2 TERF2 TFB2M TFPI2 TGFBI TGM2 THBS1 THOC2 THOC6 THY1 TIMM50 TIMMDC1 TIMP1 TLK2 TLN1 TM9SF3 TM9SF4 TMA16 TMED10 TMED3 TMED5 TMED9 TMEM126A TMEM165 TMEM167A TMEM205 TMEM41A TMEM97 TMOD1 TMSB4X TMX4 TNC TNPO3 TNS1 TOM1L2 TOMM20 TOMM34 TOR4A TPM1 TPM2 TPM3 TPP1 TPRG1L TRADD TRAM1 TRIM22 TRIM29 TRIM33 TRIM37 TRIM4 TRMT1 TRMT1L TRPA1 TSNAX TSPO TTC1 TUBA1A TUBB TUBGCP2 TUBGCP3 TUFM TWF1 TXN2 TXNDC9 TXNL1 TXNL4B TYMS UAP1L1 UBAP2 UBE2D3 UBE2G2 UBE2L3 UBE2L6 UBE2O UBE2V2 UBE2Z UBLCP1 UBQLN4 UBR5 UBXN4 UBXN6 UCK2 UFC1 UFM1 UFSP2 UPP1 UQCRB UROD USP24 USP34 USP4 UTP15 VAT1L VCAM1 VCAN VCL VDAC1 VIM VIPAS39 VPS33B VPS39 VPS45 VPS8 VRK1 WASF2 WBP11 WDR12 WDR36 WDR5 WDR7 WDR73 WDR74 WDR75 WDR77 WNK1 WNT5A WNT5B XPC XPNPEP1 XPO6 XPO7 XRN1 XTBD1 ZC3H18 ZC3HC1 ZFAND2B ZNF326 ZNF622 ZNRD2 ZW10 ZYG11B
